Paper: PMC12319513
Gene lists read by software from the paper's tables and supplementary files (Rummagene). Names were converted to human gene symbols, whatever the organism studied; row order is not kept.

Column: MNFR-69-e70067-s001.docx-2-Gene_symbol
Genes (11): ATF2, B2M, GAPDH, HPRT1, HSPA14, IL6, MTIF3, PMS1, PPIA, RPLP0, RPS3A
